Paper: PMC10876533
Gene lists read by software from the paper's tables and supplementary files (Rummagene). Names were converted to human gene symbols, whatever the organism studied; row order is not kept.

Column: 41467_2024_45746_MOESM4_ESM.xlsx-Figure_7-Figure_7_SG-associated_genes_list_from_the_Wang_group_25
Genes (922): AAAS AARS1 AATF ABCD1 ABCD3 ABCF1 ACBD5 ACIN1 ACLY ACOT9 ACP1 ACSL3 ACSL4 ACTL6A ACTN1 ACTN4 ADAR ADARB2 AFF4 AFG2A AFG2B AGO2 AGPS AHCTF1 AHCYL1 AKAP13 AKAP8 ALDH18A1 ALDH3A2 ALDOA ALPP ANAPC7 ANKFY1 ANKHD1 ANKRD11 ANLN ANP32E ANXA2 ANXA6 AP3B1 AP3D1 AP3M1 AQR ARHGEF1 ARMCX3 ARPC1B ASCC2 ASCC3 ASNS ASS1 ATAD1 ATAD3B ATIC ATL3 ATP2A2 ATP5F1A ATP5F1C ATP5MF-PTCD1 ATP5PO ATXN10 ATXN2L AURKA AURKB BAG2 BAIAP2 BAIAP2L1 BANF1 BAZ1B BCAS2 BCLAF1 BLM BMS1 BOP1 BRIX1 BUB3 BZW1 C1QBP CALR CAMK2D CAMK2G CAPRIN1 CAPZA2 CAPZB CASC3 CBX5 CBX8 CC2D1A CCAR1 CCDC137 CCDC77 CCNT1 CDC27 CDC5L CDC73 CDK1 CDK5 CDK9 CDKN2A CDKN2AIP CEBPZ CELF1 CENPF CFL1 CHD1 CHD1L CHERP CHUK CKAP4 CLASP1 CLASP2 CLK3 CLNS1A CLPB CLPX CLUH CMTR1 CNOT12 CNOT2 CNOT9 CNP COASY COIL COL12A1 COL4A2 COMT COPB1 COPB2 COPE COPG1 CPNE3 CPSF1 CPSF2 CPSF3 CPSF7 CPT1A CSDE1 CSE1L CSNK1A1 CSNK2A1 CSTF1 CSTF2 CSTF3 CTNNA1 CTNND1 CTPS1 CTR9 CUL4A CWC22 CYB5R1 CYC1 DARS1 DAZAP1 DBT DCAF13 DCP1A DDB1 DDX1 DDX10 DDX17 DDX18 DDX20 DDX21 DDX23 DDX24 DDX27 DDX39A DDX3X DDX41 DDX46 DDX47 DDX5 DDX51 DDX52 DDX54 DDX6 DECR2 DEK DHX15 DHX30 DHX33 DHX36 DHX37 DHX38 DHX57 DHX9 DIS3 DKC1 DLAT DMD DNAAF5 DNAJA2 DNAJA3 DNAJB11 DNAJC10 DNAJC11 DNAJC13 DNAJC7 DNTTIP2 DRG1 DSTN DYNLL1 EBNA1BP2 EDC3 EDC4 EEF2 EFTUD2 EIF2A EIF2AK2 EIF2D EIF2S3 EIF3A EIF3B EIF3C EIF3D EIF3E EIF3F EIF3G EIF3H EIF3I EIF3K EIF3M EIF4A1 EIF4A2 EIF4A3 EIF4B EIF4E EIF4G1 EIF4G2 EIF4G3 EIF5A EIF6 ELOC ELP1 EMD EMG1 ENO1 ERC1 ERLIN1 ERLIN2 ESYT1 ETFA ETFB EWSR1 EXOSC1 EXOSC10 F2 FAF2 FAM120A FAM120C FAM91A1 FAR1 FARSA FASN FBL FDFT1 FEN1 FHL2 FIP1L1 FKBP4 FKBP8 FLNA FMR1 FNBP4 FNDC3A FNDC3B FSCN1 FTSJ3 FUBP1 FUBP3 FUS FXR1 FXR2 G3BP2 G6PD GALNT2 GAPVD1 GAR1 GART GCN1 GEMIN2 GEMIN4 GEMIN5 GET3 GIGYF2 GMPS GNL3L GOLGA2 GPATCH8 GRSF1 GRWD1 GSDME GSPT1 GSTK1 GTF2I GTF3C1 GTF3C4 GTPBP4 H2AC20 H2AZ2 H2BC18 H2BC21 H3-3A H3-7 H3C15 H4C1 HACD3 HBS1L HDAC1 HDAC2 HECTD1 HELZ HELZ2 HERC2 HLTF HMGB1 HNRNPA0 HNRNPA1 HNRNPA2B1 HNRNPA3 HNRNPAB HNRNPD HNRNPDL HNRNPF HNRNPH1 HNRNPH2 HNRNPH3 HNRNPK HNRNPL HNRNPLL HNRNPM HNRNPR HNRNPUL1 HP1BP3 HS2ST1 HSD17B10 HSD17B12 HSD17B4 HSDL2 HSP90AB1 HSPB1 IARS1 IBTK IDH3A IDH3B IFI16 IFIT1 IFIT2 IFIT3 IGF2BP1 IGF2BP2 IGF2BP3 IGHMBP2 IK ILF2 ILF3 ILK IMMT IMP3 IMP4 IMPDH2 INPPL1 IPO4 IPO7 IQGAP3 IWS1 KDM1A KHSRP KIF2C KPNA6 KPNB1 KRR1 KYNU LACTB LARP1 LARP4 LARP4B LARS1 LAS1L LDHA LENG8 LEO1 LMNB2 LMO7 LONP2 LPP LSM12 LSM14A LUC7L2 MACROH2A1 MAGOH MAGOHB MAK16 MAN1B1 MAP4 MAP4K4 MAPRE1 MARF1 MARK2 MBNL1 MCM2 MCM3 MCM4 MCM5 MCM6 MCM7 MCRIP2 MDC1 MEPCE METTL13 MGST1 MGST3 MID1 MIOS MKI67 MLF2 MLLT1 MMS19 MOCOS MOV10 MPHOSPH10 MRE11 MRPL15 MRPL38 MRPL4 MRPL44 MRPL50 MRPS16 MRPS17 MRPS18B MRPS2 MRPS22 MRPS26 MRPS34 MRPS35 MRPS7 MRPS9 MSH6 MSI2 MTA2 MTARC1 MTARC2 MTCH1 MTCH2 MTHFD1L MTIF2 MTREX MTX2 MVP MYBBP1A MYPN NAP1L1 NAT10 NAV1 NCAPD2 NCBP1 NCOA5 NDUFA10 NDUFA9 NDUFS2 NFKB2 NFX1 NFXL1 NGDN NHP2 NIFK NIP7 NIPBL NIPSNAP1 NKAP NKRF NMD3 NMNAT1 NOC2L NOC3L NOC4L NOL10 NOL11 NOL6 NOL8 NOLC1 NOM1 NONO NOP14 NOP16 NOP2 NOP56 NOP58 NPM1 NPM3 NSUN2 NTMT1 NTPCR NUCLEOLIN NUDT21 NUFIP2 NUP107 NUP133 NUP155 NUP160 NUP188 NUP214 NUP85 NUP93 NUP98 NVL NXF1 OAS3 OASL OAT OGT OTUD4 P4HB PA2G4 PABPC1 PABPC4 PAIP1 PAK1IP1 PALLD PARD3 PARP1 PARP12 PARP2 PARP9 PATL1 PC PCBP1 PCBP3 PCID2 PCM1 PDCD11 PDCD6 PDCD6IP PDE3A PDHA1 PDLIM5 PDLIM7 PDXDC1 PEG10 PELO PES1 PFN1 PFN2 PGK1 PHB1 PHB2 PHF3 PHGDH PIK3C2A PIK3R4 PKM PKN2 PKP2 PLEKHA5 PNN POLDIP2 POLDIP3 POLR2B POLRMT POP1 PPA1 PPAN-P2RY11 PPIA PPP1CA PPP1CB PPP1R10 PPP1R13L PPP2R1A PPP2R2A PPP6C PRDX1 PRKAR2A PRKCA PRKCI PRKRA PRMT1 PRMT5 PRP4K PRPF19 PRPF4 PRPF40A PRPF6 PRPF8 PRPS1 PRRC2A PRRC2B PRRC2C PRSS23 PSMA5 PSMA7 PSMC3 PSMC6 PSMD1 PSMD11 PSMD14 PSMD2 PSMD6 PSMD7 PSPC1 PTBP1 PTDSS1 PTGES3 PTPN1 PTPN2 PTRH2 PUF60 PUM1 PUM2 PUM3 PWP1 PYCR3 QARS1 RAB10 RAC1 RAD50 RAE1 RALY RANBP2 RANGAP1 RAVER1 RBBP4 RBBP6 RBBP7 RBM14 RBM15 RBM17 RBM19 RBM25 RBM39 RBM4 RBM47 RBM8A RBMS1 RBMS2 RBMX RBMXL1 RBPMS RCC2 RCL1 RDH11 REXO4 RFC3 RFC5 RHOG RICTOR RIMOC1 RIOK1 RIOK2 RNF213 RNH1 RNPS1 RPA1 RPA2 RPA3 RPF2 RPL10A RPL12 RPL13 RPL15 RPL21 RPL23 RPL27 RPL30 RPL39 RPL7A RPL7L1 RPLP1 RPS15 RPS27A RPS6KA1 RRBP1 RRM1 RRP1 RRP12 RRP15 RRP7A RRP8 RRP9 RRS1 RSL1D1 RTCB RTF1 RTRAF S100A10 S100A4 SAFB2 SAR1A SARS1 SART3 SCAF11 SEC13 SEC16A SEC22B SEC23A SEC23B SEC24C SEC31A SEH1L SEMA3B SEPTIN2 SF1 SF3A3 SF3B1 SF3B2 SF3B3 SF3B4 SF3B5 SFPQ SH3BP4 SHCBP1 SKIC2 SKIC3 SKIC8 SLC25A1 SLC25A11 SLC25A12 SLC25A13 SLC25A22 SLC25A3 SLC25A5 SLC25A6 SLC27A4 SLFN5 SLTM SMAD2 SMARCA5 SMARCAL1 SMC2 SMC4 SMC5 SMC6 SMCHD1 SMN1 SMU1 SND1 SNRNP200 SNRNP40 SNRNP70 SNRPA SNRPA1 SNRPB SNRPD1 SNRPD2 SNRPD3 SNU13 SNW1 SNX27 SNX9 SON SPAG5 SPATS2 SPECC1L SPOUT1 SQSTM1 SRM SRP14 SRPRA SRRM1 SRRM2 SRRT SRSF1 SRSF10 SRSF2 SRSF3 SRSF5 SRSF7 SRSF9 SSBP1 SSR1 SSRP1 STAT3 STAU2 STRAP STRBP STT3B STUB1 SUB1 SUGP2 SUGT1 SUN1 SUPT16H SUPT5H SURF6 SYNCRIP TAF15 TANC1 TARBP2 TARDBP TBL3 TCERG1 TCOF1 TDRD3 TECR TES TFAP2A TFG TFIP11 TFRC TGM2 THOC1 THOC2 THOC3 THRAP3 TIAL1 TM9SF3 TNPO1 TNPO3 TNRC6A TNRC6B TOE1 TOMM40 TOMM70 TOP3A TOP3B TOPBP1 TOR1AIP1 TPM1 TRA2A TRA2B TRIM25 TRIM26 TRIM27 TRIM28 TRIM32 TRIM47 TRIM56 TRIP13 TRIP4 TRIP6 TRMT112 TRMT1L TRRAP TSLIG3A TSLIG3B TTLL12 TUBA1C TUBA4A TUBB TUBB2A TUBB4A TUBB4B TUBB6 TUBG1 TUBGCP2 TUFM U2AF1 U2AF2 U2SURP UBA1 UBAP2 UBAP2L UBR4 UBTF UBXN1 UGDH UHRF1 UPF1 UPF2 UQCRC2 URB1 URB2 USP36 USP7 USP9X UTP14A UTP15 UTP18 UTP20 UTP4 UTP6 VAPA VARS1 VCP VDAC1 VDAC2 VPS29 VRK2 VTN WAPL WDR12 WDR3 WDR33 WDR36 WDR43 WDR46 WDR6 WDR70 WDR74 WDR75 WDR77 WDR82 XPO1 XPO5 XPOT XRCC1 XRCC5 XRCC6 XRN1 XRN2 YARS1 YBX1 YBX3 YLPM1 YTHDC1 YTHDC2 YTHDF1 YTHDF2 YWHAE YWHAQ YWHAZ ZC3H11A ZC3H18 ZC3H7A ZC3H7B ZC3HAV1 ZCCHC3 ZFC3H1 ZFR ZNF207 ZNF326 ZNF598 ZNF638 ZRANB2

Column: 41467_2024_45746_MOESM4_ESM.xlsx-Figure_7G-Figure_7G_Bulk_RNA_sequencing_of_hOLs_treated_under_the_indicated_stress_conditions_-_upregulated_genes
Genes (65): ANKHD1 ATAD3B BLM CALR CAMK2D CCNT1 CDKN2AIP CHD1 CHERP CNOT12 CPT1A CTNNA1 CWC22 DDX47 DDX51 DDX54 DNAJB11 EIF2A EIF3A EIF3E EIF3F EIF3H EIF4A2 EIF4B EMD FAF2 FKBP4 FNBP4 GPATCH8 HNRNPH1 MCM7 MOCOS MRPS2 MTHFD1L NCOA5 NOM1 NPM1 NSUN2 PABPC4 PATL1 PCID2 PDXDC1 PHF3 PRPF8 PUM2 RBM39 RCL1 SF1 SLC25A6 SNRNP200 SQSTM1 STT3B TANC1 TCERG1 TES TOE1 TRA2B TRIM28 UGDH USP36 UTP14A XPOT XRCC1 YTHDC1 ZNF598

Column: 41467_2024_45746_MOESM4_ESM.xlsx-Figure_S5B-Figure_S3B_Bulk_RNA_sequencing_of_hOLs_treated_under_the_indicated_stress_conditions_-_downregulated_genes
Genes (49): ADARB2 ALDH18A1 ANLN AURKB CCDC137 CDK1 CDK5 CENPF CNP COL12A1 COL4A2 CTPS1 CYB5R1 ETFB FSCN1 HACD3 HMGB1 IQGAP3 KIF2C LDHA MAP4K4 MKI67 MSI2 NIP7 NIPSNAP1 OASL OAT PARP1 PARP9 POP1 PRDX1 RBBP7 RBMS2 RBMXL1 RRBP1 SFPQ SHCBP1 SLC25A12 SPAG5 SUB1 TECR THOC3 TSLIG3A TUBA4A TUBB2A TUBB4A UHRF1 YWHAQ ZC3H7B
